Gene lists read by software from the paper's tables and supplementary files (Rummagene). Names were converted to human gene symbols, whatever the organism studied; row order is not kept.

Genes (2286): PARVA TBC1D20 PDCD6 RPS23 MSL3 TENT5A SNX10 AP2A2 URM1 AMFR TMEM59 POLDIP3 EMC1 SLC8B1 RAPGEF3 MRPS18A AIFM2 CCRL2 HPN FNDC3B ETFB AARS1 H3-3A ADRM1 CASP4 HDLBP CPT1A CISD2 TOLLIP VKORC1 SMIM1 IL6R TAGLN2 ICAM2 APH1A P3H1 SUDS3 GNPDA1 BCKDK RHOB PTPRK CPNE3 MLEC SOCS6 CRACR2B SERPINH1 SLC25A39 DUSP22 CTSK HGS EEIG2 PDCD1LG2 TBX21 CC2D1A ADORA3 ARHGAP18 CKAP4 SNX17 SKIC2 GNB4 RRAS CXCL16 RAB20 IDS VPS18 LRTOMT GPR83 BAG3 FBXL12 NQO1 GGACT MAN2A2 DOHH LANCL2 ALKBH4 WDR13 NUGGC MAP4K1 RPUSD1 MARS1 EMC8 ELOB POU2AF1 POMGNT1 ALDOC GOLT1B GOLIM4 DECR2 LAMTOR2 CHCHD2 SLCO2B1 SLC49A3 KLHDC2 NDUFA2 SUPT5H ATG4B SNRPD2 HEMK1 AUP1 LRRC75B CHCHD10 NUCB1 NDUFA9 TAP1 FLAD1 MRPL43 ADA RASGRP4 MYH10 DPY19L1 GALM FES SPPL2B GLCCI1 OSGEPL1 STX5 LAMTOR4 KCNA2 EBI3 IRF1 PIN1 SPP1 QPCTL MPO TIMM50 TMEM165 NIBAN3 ALKBH5 PCYOX1 EXOC7 VAC14 SLC6A8 SLC35B2 ALDH3A2 IDH2 HYI OAZ2 TTC38 CD151 CD5L ZCCHC14 BRPF3 TSN PLCD1 MED16 AK2 FBLN5 TPST2 TNFAIP2 BAK1 GGH NSMF LIN37 B3GNT4 PID1 SLPI BCL2A1 SLC39A1 HYAL2 SERINC3 H3C14 ISOC1 MLXIP TRIP6 PAFAH2 TMEM181 USP5 TMEM120B TM9SF4 RPN2 COPB2 LRRC47 TMED2 IMPDH1 ERN1 PGD ARSG MEF2D IL21 MUC20 SLC33A1 NFXL1 KRTCAP2 TSPAN17 SNRPN ADGRG6 SRM TSPAN14 PUDP EHD4 SIRT5 KCNN4 ATOSB REPIN1 MAP3K19 PLPP5 SRC TNFRSF13B SEC24A PDCD2 C5AR1 CORO1B MCEMP1 PLXNA1 TKT TBC1D7 NFE2L2 AP2S1 OSBPL10 GPR153 SDF2L1 UBOX5 BLVRB WDR81 ARF4 CXCR6 GPNMB KLRD1 AP1M1 SLC14A1 SPRYD4 WDR24 CBFA2T3 TBL2 DNASE1L1 METRNL PNPO IRF2 PDIA3 PRICKLE1 PDIA6 LGALS3 FOCAD CACFD1 GET3 VCPIP1 PDCL GDE1 ATP6AP2 SAP18 IFT27 LRWD1 TUBG1 ACSS1 YIPF3 TMEM144 PIM1 AHCYL1 TBC1D2B AKT1 TENT5C PSMB2 SDHC EFCAB14 NDUFA13 OPLAH CYC1 SELENOS SAR1A CAMK1 PDXK SLC31A2 PRPSAP2 SCPEP1 LTBR SPATS2L COQ9 FEN1 R3HCC1 SCAF1 VAMP3 RAB30 FECH CD163 VDAC2 ST6GAL1 CRYZ NCLN LMBRD2 ITPK1 S100A8 NPL VSIG4 TOE1 ABCG1 BPI ALOX15 CHCHD1 SPNS3 SLC46A2 HGH1 EOMES VIM DHDH ALG3 ERI1 PRKACA TMEM184C RAB3D ATP5F1B LAMA3 RNF135 TRIM8 ARHGAP31 CREG1 HTRA2 FYCO1 TSC1 OOEP LGALS9 MTCH1 RNF144B SLIT3 CASP9 TFE3 ATP6V1H DNAJC3 NRBP1 LMNA SS18L2 HSBP1 CTSA RPS3 MPP1 CYB561 CDK4 FUCA1 YARS1 DHX30 COPB1 RIDA AP3D1 BAG6 KCNE3 PDXDC1 MFSD11 NPPC SVBP CTSB SHARPIN VBP1 ACBD3 STK11 STK11IP THAP4 C3AR1 ZFP36 RNPEPL1 PC DOCK5 PYGB GRN BRI3 CHN2 TAF10 MCOLN2 SEC13 WDR45 PLEK TMEM147 OSGIN1 ETV7 GLIPR1 ANKRD27 BEND6 CAPG PYM1 YPEL5 TRPC4AP IL10RA TECR ANKRD50 CLIC5 ATP6V0C TPI1 STARD5 AGPAT3 ARMCX2 ALDH9A1 SLC23A1 SLC7A7 PLOD3 CPPED1 OASL IL12RB1 PYGO2 PTP4A1 PLEC EIF4G1 GOLPH3L COMMD9 NECAP2 PIGO SLC35E1 B2M C5orf34 TGFBR3 TMEM245 GSTZ1 RPN1 TEN1 RFWD3 CD68 NBR1 ESYT1 YIPF1 BAX ABHD4 PRPF6 KDM4A ZZEF1 B4GALT7 ATP5MK BAZ2A RAN SMPD1 LRRK1 SAMM50 REEP4 TRAM2 GCN1 MTOR PROCR CYFIP1 IAH1 DPP3 PXMP4 CYP1B1 RABAC1 CRIP1 TAF6 SLAMF7 FPGS IL1RN DTX4 RFXANK TMED4 LAG3 RAP1GAP2 ARHGAP21 CYSTM1 SSR3 FARSA TLNRD1 XDH AFAP1 HMG20B TMEM128 ZBED1 ELL2 CTNNAL1 TARBP2 TMEM120A TRAPPC10 ADAM9 PPOX MVK DYSF SCAMP2 ABR UBXN4 UBE2L6 MRPL40 SORT1 CDCA4 FKBP1A SYS1 NDUFS8 MERTK CITED2 COX8A HACL2 TCF25 PSMG3 SEC31A IRS1 TIPARP PRRC1 PDE4B EFR3B TTC17 FRMD4B TBC1D1 INSIG1 SH3BP5L SLC43A1 NDUFS6 TPRA1 CASP7 JMJD4 LAMC1 BANF1 DLST TSTD1 SGPL1 MGLL ANAPC2 VWA5A MVB12A H2AZ1 MRPL41 ALDH18A1 ADAMTSL4 TNFRSF17 SNTB1 MRPL18 GLA SLC27A6 TOMM20 KBTBD7 MYG1 TXLNA TNPO2 COPA ADAR TNS3 PNPLA6 PKNOX1 RAB1B VMA22 PPFIA1 ATF3 CFP HPSE TSLIG3A POLR1C MUL1 MCM3AP CTDNEP1 POLR1H SLC25A4 ALDH3B1 MS4A7 SMIM30 TOMM6 GNB2 OXLD1 ACTN4 WDR25 AKR7L BMF STX2 TMEM33 L3MBTL2 CTSC KHNYN UBASH3B LTBP2 PLEKHO2 CORO1C ADAM32 PREB SYTL2 TAX1BP3 SAT1 PANX1 PTGES2 ANXA2 DCPS EHD1 LTF GMPPA SUPT4H1 MYBL2 GPKOW AZIN1 GZF1 CACNB4 NANS GUSB CRIPT ZFTRAF1 MAFB MRPL28 MTAP UBE2J1 SERPINB6 NIPAL3 CRACR2A RBM47 PLAAT3 CDKN2C ARMCX3 MLX HOOK1 MPPE1 POMT2 CERS2 RNPEP KIAA0513 FTSJ1 PSMF1 CLUH NEIL2 ME3 FIS1 GANAB GNE PSMB10 OAZ1 LRP8 VPS11 QARS1 MMP8 TTC28 PDE4DIP NENF GRAMD1A SLC16A6 PNPLA2 SLC25A25 BRD1 TOP3A LIMD1 PFKFB2 ANGPTL6 NPLOC4 H2BC12 B3GAT3 TVP23B RNF10 STK25 DPYD GYG1 GSK3A THRB DNAJB1 NCOA2 KLF5 STX11 P2RY1 LMAN1 EDEM2 KIF13B AURKAIP1 GFPT1 TSPAN4 CALR EIF2D ZBTB12 SLC40A1 EEF1D STOML1 ELOVL1 ETV5 RASL11A PSMB6 EFHD2 TMEM263 ATG4D RAB43 UFM1 PSAT1 GZMB RAB26 CNTN3 CD38 EIF6 RAC1 MCTP1 PGM5 NUDT16 NAPRT VAT1 TRUB2 MMS19 DBNDD2 TFG PI4K2A ANXA11 DALRD3 CD302 TRABD BCAP31 PIM2 MET MDM2 OSTC DMXL2 TAGAP NBEA UBA52 CD63 CIB1 THTPA AP2M1 TRAM1 POLR3K TMED8 AP1S1 MKNK1 MRPL27 C2CD2 ARSA EPHX1 NDST1 ANTXR2 IVD COX4I1 NUS1 MAP1S ZMYND19 KLHL13 BABAM1 MAP3K11 ASAH1 ZNF768 MAGT1 COMMD5 ATP6V1A XK NDNF MCRS1 AAMP GET4 KIAA0753 UQCC5 UNC45A RND1 MTDH DPAGT1 RANBP3 FGFR1 LPAR6 GFUS PGPEP1 MON1A STN1 DDOST STX4 TCF4 UNG C1QB KMT2B ERLIN2 RIOK3 GAB1 DESI2 GNG10 B4GAT1 GDPD5 PYCR3 MMP14 ITGB3 SLC39A13 PDPR RIC1 SLC17A5 TM9SF3 ERLEC1 PKN1 TRIB1 ZDHHC9 PPT1 FOXO3 SLC25A15 TRIM32 UQCRC1 PNKD LGALS1 ABCA1 FASTK ELL RNF166 FCER1G DEDD2 CAT TMEM259 ZNF598 RAB9A CAPN1 CYB5R1 PDE4A TNFRSF1B EIF4EBP1 RHBDF2 C1S TMEM51 SIRAL1 TMEM43 ATP8B4 JCHAIN TMEM115 TMEM26 SETD7 CERS6 CNDP1 PIGS NME1 BLNK MPRIP PRXL2A FHIT SPI1 ERO1B HYAL1 MAN2A1 CCR5 UROD AKT1S1 SLC7A5 SUB1 TNFAIP3 UBE2S WBP2 SCARB2 RIN2 COPG1 PLXDC2 KCNK6 TMEM242 ABHD12 MBNL2 YIPF5 ALDH6A1 GOLGB1 YRDC ANXA9 PLBD2 VASH1 PYCR1 OTUB1 FASTKD4 GPR141 NFAM1 COQ8B VDR AIF1 GLUL FAM3A KLHL20 PLEKHF1 GABARAP EEF2K CHST7 DXO PGK1 C2CD2L S100P GSS BICD2 MMP11 HUS1 SLC22A15 CYP27A1 DNASE2 APLP2 PGM1 CIAO3 SNAP47 EXOC8 MRM2 ARFGEF3 ZNF282 EGFL7 LDHD TMEM9B NAV1 PLOD1 YOD1 GNA15 HYCC2 TRIM28 ATP1A1 NUDCD2 ZDHHC7 NT5DC3 PPP6R2 ACAD8 AXL CD177 ATP1B3 DUS1L TOMM7 DRG2 FLT4 MON1B EEF2 DCTPP1 SLC35B4 RAP1A PSTPIP2 ELANE GLT8D1 SLA2 GSE1 BMP6 CARS1 OGDH FARP1 SGMS1 LNX2 COMMD1 SEC22A SDHA LY96 PPFIBP2 WFS1 VPS26B ZBTB38 KIAA1958 IRF4 BCL2L1 ANKRD39 DDRGK1 CFI SBF2 PTCH1 RAD23A RPUSD2 RARRES2 CCL5 HBP1 STAT2 GFI1 PGM3 OCEL1 SDF4 SNX8 CAPN15 FBXO9 MTFR1 EMC3 RUNDC1 YWHAG PSKH1 ACAA1 SLC8A1 SEC61A1 WDFY2 SLC35F6 PRKX NIT1 MAPKAPK3 LONP1 ARSB PDK2 DGAT1 PEX10 PCYT1A ACTR1B VEGFA GMPPB LAPTM4A HSPG2 PSMC4 QSOX1 SLC11A2 RNF141 YIF1B RHBDD3 CSRNP1 MZB1 IFI35 DHRS3 LRRC14 MRPL52 CHST12 ANXA1 AFF2 PKP2 CIB2 PIP5K1B KDM8 SSR2 TBXAS1 BAP1 TMEM214 GLMP IL34 HEXIM1 ITIH5 IGFBP2 ITPRID2 USP19 PEX16 SYNE3 SRP54 DHRSX UST NINJ1 MGRN1 NIP7 OGG1 GALNT1 P4HB UPF1 CC2D1B CLPTM1L ACP2 THAP7 DIPK1A TTC7A GOLGA3 BPIFB4 RHOQ CLMN TXNDC11 RNF41 DOK1 TFEC C2 WDR45B CHDH ATP5IF1 ZCCHC24 SRSF9 APOE TIMM10 DMWD HSPB1 NIPAL4 POFUT2 ITFG1 CTTN MED12L GALE TPP1 CST7 ARRB1 RAB5C PKD1 LMO4 PEX11B ACADSB CIAPIN1 ADGRF5 ZDHHC3 PARP14 MGAT4B TRAF2 NCOA4 PSD4 NT5DC2 XTBD1 MDH1 NECTIN2 SMARCAL1 ARHGEF12 SLC39A7 CUTA NID1 ACADVL SERTAD1 ALG12 KIAA0040 ORMDL1 ATP5F1C SYTL1 NDUFB7 SLC35H1 CPED1 TECPR1 EIF1 ATP6V0A1 TRAF7 TOMM40 ISCU SERINC1 CDK5 SGSM3 MYLIP RIBC1 SYTL3 BGN ATG13 SLC3A2 BCL2L11 MRPL54 KCNQ1 HERPUD1 HDAC5 HYOU1 PLCB3 SDHB PLCG2 PSMA7 SAR1B ITGB2 E2F2 PLA2G4A BTD CCN5 DCXR NPRL2 RMND5B IP6K1 DNAJC10 TSC2 IFFO2 MBTPS1 SCRN2 CEBPB ST6GALNAC2 DMAP1 TECPR2 PRRC2B TNFAIP1 VCP SUSD1 ZNHIT1 SSBP3 HSD17B10 ELMO3 COMT MAGEF1 NMT1 SLC25A17 ABCC10 TSPAN3 TARS1 DDX39A P2RY14 CTNNA1 HSPA13 AK1 PSAP ACE WDR27 PSMD2 PYCARD NR1H2 OAF SCRN1 ATP6V0A2 RECQL4 BSDC1 NELFB PHRF1 MTHFD2 NAXE RUSF1 CHSY1 STAB1 RGL1 TMEM129 TOM1 DNAJC4 TMCC1 TPD52 DTX2 PRPF19 HS6ST1 LRP10 CXCL12 HM13 MOCS1 TTC39C TCTA SLC39A14 NDUFS3 PUF60 WDTC1 TULP4 TMEM208 RITA1 SRI HDHD2 ARL4C SCN3B TRAPPC1 SRP9 TELO2 AOAH CSF2RB TCN2 ATP6V1F TCAIM CCL8 TRAPPC2L CD96 LIPA IGSF10 SPON1 THOP1 METTL4 APOC1 RNASEK MAN1A2 ABCA3 UBE2A EPN2 ATRAID CGAS EIF3G HSDL1 PEX19 HK3 U2AF2 CDC42SE1 GADD45B YIPF6 SUSD6 UBE2O PDGFB STON2 LIG3 MITF ABCF3 COX7A2L PSMB9 DPYSL2 HDAC3 COPS6 NHSL2 PSME1 POLDIP2 ARAF NADK EDEM3 MED13L YTHDF1 CHMP7 GGA1 NPC2 PREX1 OAS2 RMC1 CPEB4 ARHGEF40 CHPF2 DSE HK1 FFAR2 CCDC88A CDC34 DPY19L3 AEBP1 CLU UBN1 WARS1 MXRA5 LPIN2 NCDN CD164 HYAL3 GSKIP COX14 TBC1D22A WWC2 STT3A UBFD1 POLR2I SND1 NECAB3 SERPINI1 LRRC41 ITM2B MPV17 EMP1 ATOSA VMA12 ACSF2 SSH3 ADA2 ZNF532 ZNF687 MRC2 BPNT2 MED29 RPL7A ARFGEF2 ACTR8 PAXX ASCC2 MAP2K2 FAM111B VPS28 LARP4 ENTPD7 SCAND1 CCDC28A MGST1 CTSZ PPP1R37 PLK2 TEP1 FGD2 SLC75A1 GPAT4 GZMK IFI6 GGCX DCTN4 KLHL3 CYRIA CPT2 HNMT ROMO1 PSME2 G6PD WRAP73 TOR2A DPH7 DUSP3 AQP9 PDIA4 ACO2 HNRNPA0 MUTYH CHTF8 NEK6 PPP2R1B TSPO MOB3B INTS1 CCNE1 HMBS TSPAN13 TOB2 PLAAT4 ECHDC3 H4C9 INKA1 SGTA CHMP4B EGLN1 IGF2 EMC10 AGA CFAP119 CDK5RAP3 USE1 TNS1 AP2A1 PHACTR1 NXN HDHD5 NUBP1 PPP1R15B PLD3 KEAP1 COLGALT1 NUPR1 RSPO2 ZNHIT2 IGFBP4 MORF4L1 DBI TGM2 BCO2 MAT2A ADIPOR1 RNF19B SLC61A1 USP38 CXCR3 UBL3 NIBAN1 NCSTN RAP2C PSMD9 ZEB2 ERAL1 UBL4A EML2 MINDY1 ITGB1 PPP1R12C CHI3L1 PRNP HMGXB3 POLL PRDX4 ERGIC3 MGST3 TUBGCP2 RCAN2 PRKAR2B ELK1 ATP6V0D1 CIAO2A ULK1 ARFGAP3 JMJD6 HSPA5 CCR2 TJP1 FBXO7 IDO1 OLR1 CHID1 CHMP1A ISG20 CCDC117 SPCS1 TRIB3 TXNL4A OSBPL1A TMSB10 GAS7 FAM171A1 ABTB2 KDELR2 SLC4A2 IPO13 ATP8B2 CDYL2 NDUFA8 QDPR CCNG1 DPP7 POFUT4 ZNF428 ANXA6 CLIC4 HMGCL GPS1 SLC71A2 CPQ TCF3 HTATIP2 NCF2 STARD13 PLEKHA8 TMED7 SQOR MYO1F PRDX6 SLC2A8 FNDC3A FKBP2 PGAP6 RPS14 TSSC4 SMUG1 ESRRA TWF2 SLC43A2 DHX40 LSM7 CNDP2 MFSD12 DERL1 SLC35C1 GOLM1 APRT ACOX1 GNB3 MPDU1 CD244 OGFOD3 CANX CD47 ELMOD3 ATP13A1 GORASP1 RAB18 HAGH SPATS2 PKDCC CMKLR1 UFL1 RNF114 ATF4 AHCY PEPD CASP3 RASSF1 SIDT1 STX8 SELENBP1 GRINA SEMA4D POGK EML1 MAP2K3 NRP1 MXD4 RPS6KB2 GNA12 ZNF133 MICOS13 CRK RAI14 ZSWIM8 ARID3A MAN1A1 SLC25A1 STK40 MRPL2 TOR1A GZMA HACD3 TCEA3 VCL PPP4C CCDC17 ATG2A EMILIN1 NDUFS7 UBE2J2 SRP68 ENTREP3 P2RX4 BLZF1 RPS5 SPCS2 ACSS2 GNB1L FZR1 ZNF385A ST6GALNAC4 ATP6V0B NGLY1 NAGPA FBLIM1 RREB1 GLB1 DUS2 ATP5F1D PIGT ARID3B PIEZO1 XCR1 GMDS CCPG1 MUS81 GLE1 CSF3R LPCAT3 NEDD9 HCK RNF121 H4C1 CCSAP OSBP YBX3 ATP6V1B2 MIEF1 TRAK1 OTOA RETSAT PIP5K1A SLC49A4 MANEA SSU72 VPS51 TSEN34 GTF2B NUBP2 ERICH6 ERGIC2 ACTR1A MAGED2 DNM2 ATRNL1 BATF3 ERI3 SERPING1 GPRC5B TMEM117 MVP MYO1C APEH WIPI1 SLC10A7 PTPA GCHFR DNAJB9 DNAAF5 ATOX1 FUT7 NRCAM NFIL3 FBXO31 PEX5 POMT1 JADE1 GNB1 CD200 FURIN INPP5K NCAM2 MPG PLXND1 MRPL49 ATP1B1 NLRC5 IGF2R SVEP1 SPINK2 TBC1D8 COX6A2 PHF5A ANKRD13D IBA57 MPST TEX264 SLC43A3 NSUN5 FLCN GAPDH SEC24C MTO1 GNS ANAPC11 TMED9 PIP5K1C ZNF664 ZSWIM6 SNF8 CTSH DOK3 NKX3-1 ARRDC4 PSENEN AVPI1 LRSAM1 NDUFV1 MAPK7 RAB3IL1 ZDHHC12 TLCD5 STOM FXYD6 ACD CD160 SNRPB HNRNPL SEL1L SEC22B MICALL1 PHB1 NNT CXCR4 MEA1 RPS19BP1 ARPC1B UBL7 TRIM62 CPEB2 FICD JUN NMT2 MMP19 PLEKHA5 VARS1 ATG4A CAPZB SEC23IP WBP1 PRPF31 GPR137 LAYN APMAP UBE3B UQCC2 SHKBP1 DAPP1 KCTD12 SH2D1B PSMD13 MFHAS1 YIPF4 ALG5 SNX11 IL17RA THAP11 DNASE1L3 CDA INPP4A KRT18 CLPTM1 PELP1 INSR LRMDA PSMB5 CDIP1 MMP2 NFE2L1 RXRA MRPS2 UBL5 ITPA LMAN2 FAM78A CCL4 ADAP2 DENND3 LRRC59 POGLUT1 CTDSP2 PRICKLE3 SYVN1 CCL3 ECPAS CLTB PRF1 SLC1A4 SHMT2 CCNDBP1 LGMN CMKLR2 DRAM1 METTL26 SOAT1 C3 TMEM167A P3H4 ADCY7 MGAT2 USF1 PTPN21 DENND5A TMEM184B CTNND1 TMEM160 PRDX3 PCBD1 SURF4 MARCHF6 COL6A1 ZFYVE21 ZNF496 ZXDC SEC23A SNX15 XPNPEP1 CAPN2 MTARC2 RUSC1 ALAD LETM1 SSR4 EHMT2 ATXN1 FHIP1B CFLAR TMEM39A SLC19A1 P4HA1 ARCN1 MCRIP1 NCK2 WDFY3 TEX14 NRBP2 LRP1 SAMD4B DUSP5 SLC46A1 SLC35A2 NTMT1 MTX1 GPD1L GTPBP2 SPR PAFAH1B3 PHKG2 GNAQ SELENOW CYBRD1 CLTA NSMCE1 SLAMF8 FHL1 CALCOCO1 MRPS12 RCC2 CTSS MTPN SMYD5 SDC4 SERPINA1 SH2D2A MGP MOSPD2 SMIM3 UCP2 SYMPK RBM14 BET1L PABPC4 RGS3 UNC13B GHITM FOXRED1 SRGAP3 PHLDB1 ANKRD29 SOD2 COL1A2 USO1 TTYH3 ACOT7 BST2 DSG2 CDR2 NLRX1 IL15 NBAS UBA1 CALCOCO2 MEFV XBP1 BCAT2 AKAP5 TPD52L2 CMTM6 WDR18 FXR2 CLN3 TMED3 MOB2 HIBADH METTL25B ENTPD1 POLR2F MECR COX11 CCR1 COMTD1 ATP5MC1 SARS1 ST3GAL1 PORCN TXN2 LMTK2 PSMB3 CCS MSRA COBLL1 UBE2G1 TM9SF2 ITGA9 EPRS1 EMC4 KANSL3 ZMAT3 SLC17A9 ISOC2 DDX49 CTDSP1 MTMR4 ASCC3 PPM1F ATP2A2 MAEA PDGFRB MIIP PLA2G7 APOL6 KCTD3 CRACDL ME1 CSTB SLC41A2 FRMD4A HDAC7 ARHGDIA SIK2 GSTP1 SDK1 C1QC IDH3G SPCS3 PPARG SEPTIN4 SQSTM1 KCNJ2 IGSF6 SPRED1 RCN1 SPARC INTS12 PLD1 TRAPPC4 PDLIM4 MAP3K3 PTPN23 TCIRG1 APBB2 MEST TMEM106C PPP4R1 TBC1D17 TBCD COMMD4 DCTN3 MYDGF TMEM140 NEDD8 MXI1 GPR108 TP53I13 OGFOD2 SUMF1 APBA1 ACOD1 RPL4 TMEM86A C1R FBXW2 VSIR SCIMP MIA3 ARFIP2 POLG HAX1 GALNT2 TNFRSF14 SECISBP2 SEC16A CTBP1 CDK2AP2 PIK3CG RPL22L1 MAGIX VTCN1 SHFL SNX1 SLC12A4 INO80E ATG101 MORF4L2 ME2 SLC25A48 TXNDC5 IDH1 SRSF3 ILRUN OS9 GUK1 EPN1 DELE1 NR1H3 MON2 EXOSC4 GSDMD CARD9 CNNM4 NEURL3 NCKIPSD PINK1 CXCL10 PEF1 PPP1CB RHOBTB1 FAS YIF1A CRY1 GORASP2 TXNIP AMZ2 POLR2C SNX7 BUD23 SPNS1 SLC25A6 GNPTG IL12RB2 TLCD4 PSMC5 CSF1 RTN3 PTOV1 LAMTOR1 LY6E PRCC GBF1 ATG7 NRP2 ELMO2 KLRB1 INTS11 TREM1 BATF2 CLK3 PSMD11 LAMP2 TRAPPC3 SEC24D TIMM10B SH3BGRL KLHL21 DAPK1 FAM3C TRMT2A ARFGAP1 RPS6KA2 FBXW5 KLRK1 IDE PCDHA13 GPAM MTMR1 SELENOT SRA1 IST1 FGR H4C14 CCDC22 PRKCSH GSR PHYKPL SLC11A1 CCM2 SPATA24 HS1BP3 DNPEP ACP5 ANO6 SIGLEC1 UBB DVL3 KIAA2013 MTMR3 CACNA2D2 SPTY2D1 BBLN GBA1 UBA5 ACER2 CARHSP1 FTH1 COG7 GALNS ALG2 PSMD8 UAP1 COQ6 SLC30A7 HIPK2 ZFYVE26 PCNX1 ARF1 RAB1A NQO2 PMVK CTC1 IFNG PLXDC1 RFNG CDC50A SMPDL3A CTSD E2F4 RHEB PTPRE EDEM1 NDUFB8 ARAP1 GDAP2 PPP2R1A DEPTOR SCYL1 AFAP1L2 MRPS34 DYNLT1 ALKBH7 CABLES1 CNP SLC6A9 LRRC25 GBP6 CD81 BRK1 NAGLU FIBP TMEM150B EIPR1 SLC38A10 ACO1 TTPAL BAG1 ZBP1 DHRS7 FGL2 CRELD2 RAP2B DYNLL1 AP2B1 HIRA INTS5 GRIPAP1 RER1 SMYD2 MGAT1 MPI CSRP1 LAP3 BHLHA15 SDC1 TNFSF10 RRBP1 DYNC1I1 TMEM222 SLC25A44 NDUFB11 RIC8A PYGO1 MATK SELPLG KLC4 COASY GNAS BTG2 DPCD PRDX2 PIGG EDF1 DUSP1 SLC37A4 ARMCX6 SLC66A1 SREBF1 TMEM38B DYNC1LI2 FUT8 DDX59 ADIPOR2 NEU1 PROM1 WIPI2 SUCNR1 ADGRE5 SEC61B SLC39A9 ATP13A2 EMC6 PLEKHH3 FUT4 NAPA FLT3 NEDD4 DERL3 FCRL2 YIPF2 SLX9 HADHA PRLR JOSD2 GSDME CAMP REEP5 MANF TAPBP CLCN7 MLYCD HEXB PIK3CB SCARB1 SLC29A3 SLC12A7 HSF2BP KIAA0930 UFC1 GOLPH3 DNAJB11 CRAT SLC48A1 TTYH2 MPEG1 CLEC4E PPP1R3B FSCN1 SHC1 MFN2 TP53I11 TMEM248 ALAS1 H2AJ ELOC NDUFB2 SDF2 AGAP3 GLDN CABLES2 NELFE DPP9 FBLN1 TMEM101 SEC11C EPAS1 ASPSCR1 MDFIC ERBB3 SNX19 ATP6AP1 SEMA4B RPAP1 SEC23B KIAA1191 TMEM50A ARHGAP20 CLDND1 GPM6A ALDH1L2 BACH1 BSG PARK7 SLC35B1 COA3 SURF1 DHDDS SMIM10L1 ADAM28 PPM1H STEAP3 CYBA ERGIC1 ICAM1 MCAT IL18BP CHCHD3 NUAK1 PLA2G15 SIK3 PLAU GPAA1 TIFA PRDM1 RIPOR1 HSP90B1 FAM167A S100A12 PLXNC1 C1QA LRRC58 MRPL55 OBSL1 SYNE2 VPS16 RNH1 DST ACYP2 SLC10A3 CS CHAC1 MOGS TBC1D9B UBE2G2 NDUFB4 PSMB4 BRAT1 HEATR5A ABTB1 TMEM134 GLRX PACS2 GPX1 MMP9 RAB11FIP5 FKBP11 COPE FCGRT MAF TRIM27 SIL1 LEPROTL1 EPB41L1 TKTL1 ORMDL3 THOC6 PRR5 MTURN NUDT22 LAMP1 SEC14L1 ADPGK DCAF11 ZC3H12C DMAC2 ABHD14B SLC25A11 SAA1 CSF1R SEC61G ANXA5 STS SLC37A2 UQCRFS1 PTAFR ARHGEF10L SSR1 SRPRA RNF11 LRRC8A PDIA5 COL6A5 THEMIS2 PKN3 SERPINE1 SLC1A5 ALOX5
Column: Table_2.xlsx-positiveLog2FC_DEGs-Unnamed_1
Caption: lymph nodes, of which 14,134 had a normalized counts across samples ≥ 5 ( **Table S2**)  Click here for additional data file

Genes (2189): SNRNP48 EPN3 DDX42 ARID2 CTPS1 HPS5 EDNRB RICTOR BBIP1 CFAP263 PIAS2 KIN BIRC6 ADAMTS20 CEP290 NES PPEF1 ELAPOR1 INPP5J TP53BP1 C5 SMIM8 LRRTM2 AGL CFAP46 ATXN7L1 CAPRIN2 DGKA RFLNB NCK1 NAA16 SMG6 ACOT13 ZNF396 NAP1L4 FMN2 MBD5 RSPH3 TLR10 DROSHA CEBPZ LAX1 LUC7L2 PIAS1 PNMA6A FAM133B SRFBP1 ST3GAL3 MED21 PPARA PHF21A ROBO2 TMEM72 HNRNPDL SUPT16H SMC1A EPHB1 CDHR1 MIOS BTN2A2 BSN TRIM47 XKR5 ZNF583 EYA2 CUX2 MT-ATP6 EZR CCDC39 ANGPTL1 DOCK2 KLF3 KCNH2 HYCC1 ANAPC15 WNT2 PUS7L PDGFD CDH8 PPIG HERC3 AGGF1 RUFY2 JPH1 ITGA4 THNSL2 TMEM132D FER1L5 DOK4 CDCP1 BOD1L1 RPL21 TET2 TOX IWS1 MAP7 ADCY6 VPREB3 DYNLT3 ZNF34 ECI1 ELF3 CWF19L2 S1PR1 ADAM30 LYPD3 INTU MSH6 USP25 USP6NL INPP1 C1QTNF7 TFDP2 LRFN1 TRNT1 CDKAL1 PLCL1 ZSCAN29 RBM28 SCAF8 TDRD15 NOX5 GREB1 LCT SAMD11 EFCAB12 FZD9 KBTBD2 FAM8A1 RBM20 CCNT2 R3HCC1L ADCY10 FXYD5 ZNF180 CACNA1D SC5D PLCE1 IL2RA SRL ZNF596 GPATCH4 HNRNPD ZNF318 GJB7 TACC2 ODAD1 DTHD1 TPMT ZNF292 SKA2 SLC60A1 CYB5R2 FGFRL1 MBD2 TRPM3 UPF2 DMTF1 FAN1 PUS3 RCHY1 CAMSAP3 MTERF3 TMEM132B HSPA14 FAM151A KCNH3 EXOSC2 MASTL MDN1 SELL CFTR PRKAR2A BRD10 KIF9 UBE2V1 TEX15 SYCE2 AQR SLC39A4 ADGRV1 NAA35 CYP26B1 RMDN2 ZNF770 FAM131C PKDREJ VGF NRF1 ALPL ANKRD66 COL14A1 LYAR CD274 PCDH18 MUC13 TECRL B3GALT2 HTR6 SLC22A4 TEX10 ABCC2 GRIK4 HOXB8 CHD9 NXPH3 EML6 ANKRD1 ZNF71 CDK19 CARF EPC2 SPHKAP EPCAM SESN1 EPHA3 SERPINF2 BRPF1 FMR1 MAP10 CROT ZNF575 MT-ND1 CCDC171 LYPD6 CWC25 IFNLR1 GAL3ST1 PATJ GEMIN6 ZSCAN21 STBD1 NECAB1 CARNMT1 ADH4 KMT2C DDX10 MAP7D3 PXT1 CACNA1A MSL2 PPM1E PFN1 MAP1B SLTM EREG SORCS1 FAM76B TIGD6 THOC2 IRAK1 DLGAP2 WHAMM TAF1B RUFY3 CHD4 KMT2A PTX3 HMGN1 PCF11 ELOVL3 CAMK4 SLC6A5 LVRN SETD5 RNF2 PAF1 TCF20 ETAA1 TAF4B TAF8 GLT6D1 SAAL1 CHD3 ODF2L ITPR3 XPR1 SEPTIN6 AGK GPRASP2 MMAA LRRIQ1 DDX55 B3GALT1 BTBD3 APC2 SPA17 LIF HIVEP1 LHFPL4 METTL21A DNAH12 ATP11C KLF7 QTRT2 CNOT2 SENP1 ARID4B ZFYVE9 MN1 DMAC1 CSPG5 PPP4R3A AKT3 SEC22C RAD51B ZNF329 PLCH1 FMN1 BRSK1 TET1 ZNF654 DKK1 ZNF333 RIPOR3 SDCCAG8 CNTN5 MTBP ATF1 CHD6 FXN ELOVL2 CHIC1 DMXL1 ZNF436 ZFP64 PPFIA4 RMND1 MUC4 DLGAP3 DZANK1 PUM3 VTI1A LRRC27 RIOK1 MUC5B ZNF385C CRBN PLPPR2 HNRNPR PSD2 MAB21L3 KRT27 PTPRZ1 GABRB1 CCDC136 KBTBD8 PCDHB6 EIF4E2 PEX26 TIMM9 TRIML2 COIL RAPGEFL1 CUL2 RAB3GAP1 VWA3B PLCH2 RPS15A CACNG5 BAZ2B TMEM131 HSPBAP1 PLEKHH1 RNF111 HNRNPA2B1 RBM17 ELK4 NOSIP HMCES DPP6 LRRC8B ABHD1 ZFC3H1 ZNF790 DENR SMIM19 MILR1 ATRX TECTA PAXIP1 PRP4K RBM6 SERPIND1 CD3G TRIM22 ABCC4 WDR73 RBM33 CCKAR ITGA8 ZMYM6 NEK1 PCDH8 RPF2 IQCF2 CASKIN1 NFAT5 HPS3 GDPD1 MAP4K4 PUS7 MSS51 TCP11 CPNE7 TLCD1 DNTTIP2 ZNF774 VPS13C MBLAC2 XPA SMC6 SOX30 RWDD1 LRIF1 TNRC6C CRADD ALDH1L1 APCDD1L PLXNB3 GPBP1 RP1L1 BACH2 PHKG1 TRIP12 LAMA2 CPA3 KCNG3 BCOR CBLC FLYWCH1 LRCH3 ASB7 PTCD3 SV2C NPAT STAG2 FADS6 STK38 LRBA RTN2 DNAH9 DHCR7 L3MBTL3 C9 MYEF2 GLI3 RNF168 FAM13B HNRNPU MTPAP KCNC2 CCDC180 POPDC3 LRRC71 AIMP1 CAMTA1 SERPINB13 PHAX MBNL1 CEP170 CHRND USP12 NOB1 ESRRG HSPA4 ZFP62 MRPS15 KANSL1 ERP27 LTBP4 WDR87 NEIL3 SLC24A1 MORC3 GTF2IRD1 SCN2B UBTF PLEKHG4B ALPK2 KIAA1549 LONRF1 RIPK4 GXYLT1 RSRC1 DIAPH2 PINLYP WASL ST6GAL2 PSME3IP1 SPINT1 UBE2D2 BAZ1B NCOR1 RSPO1 FNTA CYGB LRRC46 DHX15 STAC2 REL RXFP1 ALKBH1 GPR37L1 LMX1B ABHD12B CCR6 PYGM ARMCX4 ABCD4 IL33 SMG8 ZFP14 ZMYM5 USP54 PER2 CDH24 FDFT1 DNAH1 ZNF41 RSBN1 TRPS1 CYTH1 CCL16 ANKRD6 XIRP2 RSL1D1 RABGAP1L ATF6B FCER2 NKRF CACNA1G SHOX2 ARPC2 SLC23A3 ZC3H14 COL8A2 LRGUK PCLO RADIL TLE4 LAMB4 ANKRD24 SP4 PROS1 ADORA1 CASD1 LCLAT1 NT5C2 LDHB RIN1 ARMC2 EMX2 MT-ND4 HELZ CHAMP1 UBE2N GRIP2 JAZF1 PDE3B AFG1L LARP7 PHOSPHO2 SLC5A9 TESPA1 MYCBP2 THRAP3 MLLT3 HELLS CPA5 USP3 THEMIS HDGFL3 ARID4A POLR2B CCDC170 MT-ND6 MYO16 RUBCNL THUMPD1 GPATCH1 RASGRP1 GRK7 ENPP6 IHO1 MCMBP CPSF6 ZFP30 TEX38 MAP7D2 ICE1 PHC1 LUC7L3 CCP110 HIVEP2 MCM8 NRXN2 SDHAF2 DRP2 GRAP2 SH3KBP1 CSGALNACT1 NDUFAF6 AKAP9 CEP295 ACOXL SFSWAP SAMD15 KIAA1328 PRPH ABRACL ZFP90 PPID ASAP1 SLAIN1 NIPBL ZNF420 IL36G SUGT1 NKAPD1 WT1 BBS7 DIDO1 ACE2 TMEM168 PCDH10 SETD6 ADD3 SUSD4 ZIC4 LANCL1 MFAP1 HGD CFAP70 CDK13 DGKE MTERF1 ADGRB1 DISP2 CPSF7 BCL11B NUP210 PRRG1 RASA1 CD58 KIF5C RGS10 CATSPERB RANGRF POT1 TDRD3 TSPEAR ANP32E INSRR KIAA1143 PAK1IP1 APH1B RTTN FOXO1 ZNF615 RAB6B TMX3 PCED1A NALCN SNX25 NEMP2 ARHGEF5 ZNF875 FSIP2 DUS4L USP7 SYNC CNOT9 SLC7A4 AQP5 CLIC2 ACP3 RIF1 TTF1 PDS5A APBB1IP ZNRF3 PIGU BLTP1 FGF9 AKAP7 CDH17 FRA10AC1 MSMO1 ANKRD35 PSMG1 ASS1 C2CD4C MTIF2 GFM2 KIF2B EHBP1 ESM1 GLT1D1 BAG4 PROKR2 GGT5 FADS2 CHD5 RASGRF1 POU2F2 ORC5 SDHAF4 WNK2 ELP4 ATG4C ZFP1 LDLRAP1 KLHL30 CEP135 JAGN1 COMMD7 DYRK1A ZFHX4 SPATA17 SEMA4F TAOK3 SFPQ SP110 TM6SF1 ZSCAN2 CDH16 DHX36 NUCKS1 ZDHHC19 EPHB6 BAZ1A MBD4 VWA2 UTP25 DNAI4 NLK SALL3 STAMBPL1 FAM81B EIF2S3 FZD3 CEP78 PLAG1 PRDM16 FRG1 PIK3R1 DUSP10 CEACAM20 SMG1 TMEM266 TRIR ROCK1 ITGB1BP2 HUWE1 RAB34 OFD1 SPESP1 FMO4 CSPP1 YEATS4 COL6A6 ZNF582 SYPL1 CPLANE1 TNF DMBT1 MT-ND5 EPC1 SNAP23 TOB1 NEB TBL1XR1 FAM184B CRYBG1 CDC42BPG NRIP1 MED4 NUFIP1 CASP8AP2 NEFM SCAI GPC6 TAF15 CNGB1 UBE2T INTS6L HHEX UACA FHL5 HDAC2 KCNK13 SVIL PDCD10 ZNF260 CPLX3 SOS2 CFAP97 KAT7 UBLCP1 KCNIP2 PTEN NMD3 ZNF750 HRH4 CWC15 TM4SF1 ITPR2 SH3YL1 CACNG2 PACSIN3 HLF DOP1A MBOAT2 CCDC177 EFS MYH2 IFT57 AVIL CEP89 TMEM63C CEP350 CLASP1 TCF23 ZNF148 AHI1 SSH2 N4BP2L2 AIFM1 SCUBE3 USP8 CPAMD8 RNASEL STK24 RPS27 MAG PABPN1 MIER1 ELK3 RNF20 MPP3 RCOR1 BCLAF1 STK32C GPATCH8 UBE2Q2 ZFP69B BTLA ATP2A1 ARHGDIB CRLF3 MAP4K2 SESTD1 NEFH NONO PFN4 GSK3B IRAK1BP1 PANX2 SRPK1 CRH CTDSPL2 RGS22 TMEM131L GJD2 INPP5F ZNF45 PHF3 MRPL1 ZDHHC15 PNPLA5 DCBLD1 VPS13B SNX2 STAP1 EGR3 DNAH5 CSTL1 ZNF226 FAM135B NAE1 CBR4 GRIK5 KLK11 PRPF3 SLC25A46 FSD1L TCERG1 SYCP2 CRP TTBK1 RABEP1 FITM1 DKKL1 UPF3A SLC7A6 CAP2 NUP210L RRAGB ARSH TENM2 SLC25A27 UPK3B MISP MLXIPL SUPT20H UTP20 LRRCC1 ABCD2 SLC2A5 LAMTOR3 SPATA1 PPP6C LPCAT4 RAB8B KY OSBPL8 MS4A1 LYRM1 DEK HDAC1 NMNAT1 PTPRD NAA25 ITPR1 UBXN1 CFAP20 SEPTIN3 COA8 C16orf96 TBX3 DNAJC2 PRRC2C NLRP3 RIPOR2 TRAF5 JAK1 LIPT1 STXBP3 ZFYVE19 ST7L FNBP4 NEMF ARPP21 YTHDC1 EIF2AK4 BLOC1S5 MAP3K4 MEI1 RNF150 KDM4D CIDEA MT-ND3 CD180 RYR3 MATN2 CABYR ZNF569 SPDYC TLR5 NOL8 NEURL1 TMEM154 RBP1 ATXN7 STON1 TPR HECW1 ZNF281 ZSCAN12 TUSC3 TRUB1 GABBR1 BABAM2 ABCC8 NICN1 CLEC4F RCOR2 RPS24 SERBP1 IFT74 PRSS54 CCSER2 LY6G5B MRGPRF ZNF606 ADNP CDK12 FOXJ3 GPALPP1 LYPD4 KLHDC7A CACNA1H LRRC39 ZNF644 ATR PAX8 IRX6 TJP2 LEF1 MYBL1 MLLT10 SAP130 PDCL3 RASD2 CAMK2A ASXL2 LEMD3 TMEM232 SPTLC3 PLB1 DAB1 NOP58 TUBB1 PPP1R13L TERF1 TEAD3 AGBL2 PLSCR5 RSF1 NAPB TRABD2A GPC4 FOXN2 CACNA1S CILP2 CATIP ZNF571 TAF7 MRPL51 SOS1 SH3GL2 IGDCC3 SPATA7 NAT14 CHD1 OTOG ADAM22 EFCAB3 COL4A5 PDE4D DDR1 CSMD1 VIRMA RIMS2 SCAF4 F11 KCNMB3 APC USH2A MYOM3 LPAR1 CASZ1 KHDC3L BMPR2 CNOT7 SREK1IP1 GRIP1 ESF1 NEU2 LCA5 ZNF280C HFM1 CD248 MICAL2 YEATS2 CACNA1I PCM1 PGLYRP2 SEC31B SYPL2 RPP30 MAP3K1 RFK SLC35D2 PNPLA4 ETS1 CREB1 KIAA1671 PSRC1 ZNF202 AP3B2 ZNF454 PIH1D2 TMEM132C WNT9A PTGER2 MYO1E ADGRG4 LZTFL1 GTF2I FCMR DHX9 H2AC25 PTPRR PPP1R12B TUT4 GLIPR1L2 TENT5B CWC22 SCN4A STK26 MYSM1 KCNT1 BMPR1A PAK2 IYD KDM6A IL17RD IFT122 GDF3 ZNF217 SRSF5 POC1B ERICH1 ZNF2 WDR75 RRP8 RGMA WASF1 SENP6 ADAMTS16 NUP133 LNPEP BRME1 SLC39A10 VAV3 UBN2 TRPC3 LRIT3 RP1 ACTR6 SRPK2 LYST POMGNT2 ZNF346 RIPPLY3 POLR3GL SP140 WFIKKN1 MAML2 DNAH11 ERCC8 RPTOR DHCR24 CGGBP1 GGNBP2 PAFAH1B2 TMEM218 ZSCAN16 PHF20 NUP58 KLHL2 ZNF518A RBM12 SMAP2 FLT1 BPTF INO80 RAB11FIP2 PLEKHG2 CLK4 GPN1 PPARGC1A CREB3L4 MAT1A TDRD6 ANKIB1 MLH3 SINHCAF TOPORS FBXO39 CCAR1 RLIM DNAJC22 IQGAP2 ITPRID1 RPL31 MPZL3 SCAPER CLCN4 PTH1R LOXHD1 OGN MSANTD2 CRYBG2 KRIT1 EPS15L1 IRAK3 CNTRL SPTLC2 SPTBN4 NTN4 FILIP1L ABCA13 DLK2 FRMPD4 TBC1D31 BLOC1S6 TUT7 NFX1 ECD PHLPP1 COBL LGR6 ERC1 ZNF572 EIF4G3 ELOVL4 ZNF236 ZNF613 ZNF667 CEP57L1 SYT3 DCHS2 SOX9 LAMA1 NLRP6 ZNF536 RBAK PRPF40A RYBP UPF3B LANCL3 ZNF785 SETD2 MED7 ZNF84 KATNAL2 SLC12A8 BEND7 STK38L MAP3K5 MPHOSPH9 TUT1 CCDC138 MECOM TERT NAALADL2 TMEM169 TYW3 STX6 SLC6A2 STX17 CIART ATF7IP DNAJB13 DICER1 RAD9B LPP VEZF1 ZNF570 PIERCE1 SLC34A2 LRP2 ZC3H6 SYN1 ODF1 LRP1B SLC6A12 ZMAT1 ABRA DDX21 DDIT3 NEMP1 PLEKHG1 CDC42BPA STAG3 PNISR ABLIM1 SMCHD1 FAM186A RGS6 CAPS2 PDE11A NEDD1 LLPH ZFR WDR43 ELMOD2 SHLD2 SHPRH CAMLG LRP3 SLIT2 HMGN3 TRIM34 SCP2D1 MAMDC4 B3GNT3 ZNF175 CEP85L LMTK1 EBAG9 RTN1 GRM1 P2RY10 CEP112 SMARCA2 SDK2 RHPN2 LRFN4 EXOSC10 CLK2 PIP4K2B INPP4B ANGPT4 LATS1 VPS36 TRPM7 SLC6A14 U2SURP CCDC18 TOMM5 ZNF699 NUP98 METTL14 DSCAM ZHX3 ZFP37 EXOC1 TTLL6 GATA3 RNF32 BTBD19 DOCK11 MYO15A CROCC2 MGA TGS1 ERICH6B GPR183 ZNF8 AP5M1 TANC2 ZNF597 RPGR BBS12 GCNT4 RFX5 CCDC15 CMYA5 ZBTB25 ADAMTSL3 TTPA CHORDC1 PURG FAM3D SMC3 RTKN2 FIBCD1 TLCD2 ABCC6 DHX32 PTGIR MT-CO2 TUBD1 MARCHF7 NNMT OPRK1 ANKRD11 VPS37D RMI1 MRRF APOB DACT2 BDP1 PAX5 MT-ND2 CD83 ADSS2 RAPSN NSRP1 TRIM52 SMARCE1 PCSK4 ITGB3BP HIVEP3 RSL24D1 SBK3 ARPC3 DNAH14 L1CAM FAM171B SDAD1 POFUT3 MYLK3 NPR3 MAP1A FAM180B KIRREL1 PCDHB2 GOSR1 ZEB1 ZNF829 ATXN2 PPP2R2C PRSS21 CEP83 WFDC3 SLC17A3 TOMM20L KCNQ4 SLC9A5 PPP1R1A PTK7 CBX5 MED6 NACA CELSR3 RDH16 CUBN CALY SLC16A11 MITD1 ISLR2 CACNA1C FGFR4 CACNB2 CFAP251 AFF3 KIAA1614 SDR42E1 RSRC2 DPYSL5 XRCC5 WDR35 SOX8 MGAT5 MDFI ENTPD3 ERBB2 POLK AQP6 THOC7 SLC25A32 IDNK GNL3L IL36R C9orf78 ZNF143 ITSN2 RMDN1 MOG PNN TEFM ANKRD44 TCTN3 KRAS SHC4 EIF5A2 LAMC3 ZNF229 GRIN2B ANKS4B RFXAP SLC16A10 KLF1 PRX TBC1D5 ELL3 PARG DDX6 USP13 ZNF605 PDCD2L MYO1A YY1 CD2AP GINS1 KCTD14 CLK1 PDZRN3 ADAM11 UBAP1L PPP2R5C EXPH5 IQSEC3 IGF2BP2 GEN1 HACE1 BANK1 SLC4A7 HNRNPH1 CNGB3 EFCAB11 KMT5B SYNGAP1 PCP4L1 ZNF621 PCNX2 SENP7 R3HDM2 HIF1A PHF23 EXOC6 SRCIN1 TRAPPC8 RECQL SCN8A HOXA3 HPCAL4 FAT4 CNOT4 CEP126 ZNF639 RNF19A IGFALS ADAMTS4 EMB PTGDR MPHOSPH10 EFCAB5 NABP1 CYP1A1 HECTD1 GPA33 TBK1 TLR6 KIAA1210 CDYL TFR2 TREML2 ZNF235 SHANK2 NUP50 TTI1 TNFRSF11B ANKRD17 SP5 DNAH17 UNC80 EPOP RNF6 ZNF12 KLHDC1 NPHP1 BTNL2 WAPL DLG1 DCLK2 ARL5C LYG1 UTP11 IKZF3 KRR1 BRD7 BEGAIN VAMP1 ZMYM4 PRRT3 FBXO11 OBI1 ELF1 ABCA4 PRIMA1 DNAH2 NYAP1 STAU2 NAP1L2 TIGD4 OXTR MED1 SLC4A3 DDX3X PPIC BRWD3 LSM14A UBA2 FMO3 HERC4 RRM1 CNTN2 PPAT SARM1 IGSF23 UNC5CL JMJD1C CSPG4 FNDC11 STAC TRMT10B DIS3 CLASRP MATR3 AKR1C3 DDX5 CNST LRRC2 SALL4 INTS10 DNAAF4 MDM4 SORCS3 PLEKHS1 CYP2C18 ANK3 EFHC2 TTC21B ZC3HAV1 EFHB HAUS2 RASGEF1C BRWD1 CEP295NL LCP1 CCHCR1 PRKDC TLK2 NR4A1 DDHD2 RHOV ZFP2 BSND CEP162 SCAF11 ZNF514 VTN SRPX2 ZNF169 CFAP44 IMPG2 TAOK1 FGD1 CFAP58 CDKL5 NKTR TNRC6B RIMBP2 TNNI3K TFCP2 ACSM5 QPRT TAF3 PTPRC FOXN4 ZSCAN30 ZNF512 RRP15 CTTNBP2 PAQR8 CWC27 STIM2 ZNF789 KCNQ5 SSC4D SARDH CD22 ZNF624 KLF12 SBNO1 SUCLG2 ZNF551 HEG1 KMT5A DENND4C UMODL1 DTNA FBXO4 RPL23 ESCO1 THUMPD2 RBBP5 NOL4 EML4 SNAI3 ZNF287 PPIL6 GLI2 POLR3G TAB3 REM1 HVCN1 ACOX3 RAB40B MTMR10 KIAA1549L TPRG1 ADAMTSL2 TAB2 CDO1 GRM6 RUFY1 USP34 CCDC191 SLC2A10 HTR2B HAUS6 BTRC PPP1R12A ZNF773 RET NVL TUBGCP5 SLC38A3 NRK CFAP100 KCNJ5 SLC27A2 TLR7 ZNF407 MACC1 EGR4 DNAH3 SETX SIX4 MINDY4 MYNN SMC5 ANGPTL3 EGR1 TRAF3IP3 AHR PSTK ZKSCAN2 HCLS1 RBM26 OPRL1 ACKR1 CDC5L NOLC1 HEATR5B SRSF4 CHD2 TSHR CDCA7L ABHD6 LRRC8D GVQW3 PIEZO2 TXLNG FHAD1 TCF7 ZNF470 SREK1 TIGD7 ZBTB41 ARMC12 RALGAPB CASR FYB1 BBS10 DZIP3 FAM120B SLC25A40 NOS3 PAPOLG RESF1 TPO PLS1 PPP1R3C PON2 ZNF234 MYT1L TNIK GPRASP1 ACSBG1 TNRC6A SPDYA MTFMT PRDM10 PSIP1 TP53 B4GALNT4 NOL11 MRO LARS2 ATM CCN3 MALT1 PA2G4 TENT4A PMEPA1 SP1 ZSWIM9 PPIL4 CLYBL IFT81 LDB1 RPL5 GRIA3 GARNL3 CD2BP2 FGF13 NR3C2 SATB1 TMEM151B NCBP3 RCOR3 ZCCHC8 ATP13A4 MAD1L1 RHEX SMARCAD1 FMO1 SLC12A2 TTC29 TCF12 FBN3 ZNF786 KCNJ3 EMILIN3 CCDC154 MAK16 GFRA3 AFG2B KRT9 KNOP1 SWAP70 SLC17A8 ZDHHC13 NUDT12 IGSF9B GPR137C MAPK4 TATDN1 ANKDD1A GNG4 EIF3E TMEM156 STK32A FOXP1 HSD11B1 GABBR2 LRRC31 BTBD8 ADCYAP1R1 NOP56 CHRAC1 PCNX4 ARMC6 PDE7A GPR179 FAIM GCFC2 STRA6 MST1R DIPK2B CNKSR2 MYO18B MTRES1 GALNT17 LETM2 ARHGAP15 MPP4 ETFRF1 SRD5A2 TXNRD3 CFAP43 WAS POLI APOD CADM3 ELMO1 ZNF782 TRIM59 CAGE1 CCDC174 TBC1D16 PUM1 CAB39 ZBTB1 XRN1 CTSF IL17B HOGA1 GSAP ASTE1 FER1L6 WDR36 COL10A1 RNF125 TENM1 ATAD2B SQLE SLC6A17 FAT3 SFN KTN1 HR CCDC14 STK17B LMOD3 WSB1 CD40LG ZNF354C ELF2 TRIM55 ADAMTS13 IK PPP2R5D SEPTIN7 RRN3 NSD3 SPTBN2 CBL UTRN UIMC1 MED14 STRN CACNA1E CGRRF1 RLF ZCCHC7 ZNF800 ICAM5 IQUB ZBTB14 ACRBP SSC5D ADGRL3 PGLYRP1 ADGRE1 TRPM6 DOC2A SEMA5B ING3 SMARCC1 ZRANB3 CCDC50 OIT3 HEATR3 NR2C1 DAZAP1 TOP2B STC2 ZNF619 PAN3 CA9 SIN3A RRM2B STRBP DDX46 GDNF CCL22 ATP1A4 TIGD2 NSMCE4A GATAD1 CFAP298-TCP10L SNRK VPS13A TRAT1 UBE3A OTX1 LZTS3 SPIDR SEC14L4 YDJC PAIP2 LTA STYK1 JARID2 GPR65 RASSF2 ZFHX2 PCSK1 NXF3 EBF1 ZCCHC2 ZNF432 PALB2 ERCC6L2 ZNF383 CDC73 TIPIN CHRNA3 CYP2R1 ZZZ3 ASXL3 SPTBN5 CCDC57 ARB2A SRSF11 NDST3 ZNF140 ZFYVE16 ANKRD49 ANAPC1 CAMK1G PLEKHA3 KLHL31 KANK1 DDO RBM45 CCR8 CHD8 CDHR2 SCN5A FIP1L1 CCDC69 DNAH7 ZNF484 GRB7 ZNF114 EBF2 SIGMAR1 VCAM1 EPB41 NPTX1 CPSF3 PAPPA FGFR2 ADAMTSL1 SGO2 RASA2 NHS CABP5 RFC1 EIF3H ANKMY1 N4BP2 TMEM79 RCAN3 PHF14 ACOT11 ACTR3 FST RAPGEF5 REST ICA1 MT-CYB ROCK2 FOXJ1 ISLR SERPINE2 PCARE CECR2 GPRC6A ADCY5 PPWD1 HELQ ASIC3 MLNR MIPOL1 HAL ZBTB35 EPHA8 CCDC27 WNT9B SPATA31F1 TBC1D8B UNC45B PODXL SP100 ACTR5 ARG2 MCF2L2 ERICH3 ESRRB GREB1L PITX3 NR5A1 ZDHHC17 TEX9 MRPS5 VPS41 CCDC102B CAAP1 RFX7 NUP153 SERINC2 DOCK10 SKA1 BCL9 ASB9 ZNF502 ZBTB34 NLN ASH1L TEF CBLL1 SH2D5 TTC16 CDK15 ZMYM1 FRRS1 ANGPT1 FAM217B IRAK4 CCDC158 ABCB7 KIF26A CLTCL1 FOXP3 CCDC149 PAXBP1 APPL1 AKAP11 WRN MMD CLHC1 DNAJC8 ATE1 SEC14L5 SLC25A21 GRHL2 GTPBP10 RWDD3 NIPAL2 TTN TRIL SMIM20 CCDC91 ZDHHC22 PLA2G4F ZNF471 ZC3H13 ZBTB37 CHIC2 RANBP2 ZNF567 MTF2 TASP1 LRRN1 CRTAM TEX36 PRKCQ ADCY1 BMS1 PDE1B ABCA7 INTS13 TRDN ZNF280D CUL3 ADGRD1 TIMP2 CD69 DNAJC17 TTC22 MNDA INCA1 DLG2 PGBD1 PRKRIP1 PERP PRKAG2 CATSPERT MYH11 AGO4 PNPT1 BBC3 ZDBF2 FXR1 BCLAF3 GPATCH2 FGA KRABD2 VPS33B MPPED1 TLR1 UHRF2 PWP1 ZNF529 PRR22 CDNF MICAL3 GPRIN3 INPP5A PHF6 IL22RA1 ZNF132 EFNB3 SELP SUPV3L1 IQSEC1 NOC3L METAP1 PPM1N GYG2 RBM46 BCL11A HYDIN PTBP2 ZBED5 FAM117B ANP32A TBCE ERBIN CCDC82 PPFIA3 GDF11 FBXO2 JMJD7 FBN2 MACF1 ZNF827 RECK
Column: Table_2.xlsx-negativeLog2FC_DEGs-Unnamed_1
Caption: lymph nodes, of which 14,134 had a normalized counts across samples ≥ 5 ( **Table S2**)  Click here for additional data file

Paper: PMC8763708
